Gene lists read by software from the paper's tables and supplementary files (Rummagene). Names were converted to human gene symbols, whatever the organism studied; row order is not kept.

Genes (28): IL9, TYK2, IL10, STAT1, IL13, SMAD3, IL18, IL3, IL4, IL22, SMAD2, STAT3, TRAF4, IL34, IL7, IL6, IL11, CXCL8, IL5, JAK2, SMAD1, IL15, STAT6, IL2, IL37, IL31, FGL1, SMAD4
Column: v1.xml-Table_2-Outcome; Table1.xlsx-Sheet1-Supplementary_Table_1_Summary_of_GWAS_data_sources_for_shift_work_exposure_and_46_circulating_proteins_outcome; Table4.xlsx-Sheet1-Unnamed_1

Paper: PMC13600836
